Paper: PMC3242065
Source: Rummagene, which extracts columns of genes from supplementary tables. Genes are given as human symbols even where the study used another organism, and not in the table's order.

Column: NIHMS37096-supplement-3.xlsx-Variants-Unnamed_23
Caption: (Table 2) from 39 separate loci, of which 18 (32%) were not efficiently (r2>0.9, **Supplementary Table 2**)
Genes (9): ETS1, IL18R1, IL18RAP, IRF4, MMEL1, PTPRK, SH2B3, TAGAP, UBE2L3

Column: NIHMS37096-supplement-3.xlsx-Variants-Unnamed_24
Caption: (Table 2) from 39 separate loci, of which 18 (32%) were not efficiently (r2>0.9, **Supplementary Table 2**)
Genes (11): ETS1, IL18R1, IL18RAP, IRAK1, IRF4, MMEL1, PTPRK, SH2B3, TAGAP, TMEM187, UBE2L3
